Gene lists read by software from the paper's tables and supplementary files (Rummagene). Names were converted to human gene symbols, whatever the organism studied; row order is not kept.

Genes (17): RPS26, RPS17, PSMD1, RPS21, RPS23, RPS13, RPS25, RPS28, RPS5, RPS20, RPS16, RPS19, RPS29, RPS27, RPS15, RPS18, RPS24
Column: NIHMS1938130-supplement-sup.docx-1-Set

Paper: PMC10841517
